Paper: PMC11250976
Source: Rummagene, which extracts columns of genes from supplementary tables. Genes are given as human symbols even where the study used another organism, and not in the table's order.

Column: 12943_2024_Article_2063.nxml-Table_1-Marker
Genes (5): BCAT1 SEPTIN9 SFRP2 TMEFF2 VIM
